Source: Rummagene, which extracts columns of genes from supplementary tables. Genes are given as human symbols even where the study used another organism, and not in the table's order.

Genes (18): RPS20, RPS18, RPS29, RPS16, RPS21, RPS27, FAU, RPS28, RPS17, RPS24, RPS13, HTR1E, RPS26, RPS19, RPS5, RPS15, RPS23, RPS25
Column: jmir_v25i1e41643_app3.pdf-0-S1
Caption: The search string (**Multimedia Appendix 3**)

Paper: PMC10251223
